Source: Rummagene, which extracts columns of genes from supplementary tables. Genes are given as human symbols even where the study used another organism, and not in the table's order.

Genes (13): SLAMF8 NCAPH TRPS1 PYHIN1 ACOT12 UFC1 FCRL4 LYLDT1 SLC22A2 SNX27 IFI16 OR6N1 SH3GL2
Column: 40246_2024_Article_585.nxml-Table_2-Nearest_gene

Paper: PMC10941368
